Paper: PMC6945521
Gene lists read by software from the paper's tables and supplementary files (Rummagene). Names were converted to human gene symbols, whatever the organism studied; row order is not kept.

Column: 12935_2019_1085_MOESM2_ESM.docx-0-biomarker
Caption: immune cells plays a crucial role in immune and inflammatory responses against tumor cells [**2**]  Additional file 2: Table S2. The detailed list of each immune cell type and related specific biomarkers
Genes (16): ADGRE2, ARG1, CD14, CD163, CD33, CD3E, CD4, CD8A, CEACAM8, CLEC10A, CSF1R, ELANE, FOXP3, MRC1, MSR1, NCAM1
